Paper: PMC5753771
Gene lists read by software from the paper's tables and supplementary files (Rummagene). Names were converted to human gene symbols, whatever the organism studied; row order is not kept.

Column: v1.xml-Table_II-Gene_locus
Genes (19): RIPPLY2, NFKBIL1, CCHCR1, IL38, DMXL2, PON1, LILRA3, IL2, PTK2B, MLX, IL1B, IL1RN, MICA, IL6, ZFPM2, PCSK5, IL12B, TNF, EEFSEC
